Paper: PMC7256711
Gene lists read by software from the paper's tables and supplementary files (Rummagene). Names were converted to human gene symbols, whatever the organism studied; row order is not kept.

Column: 3159831.f1.csv--Generated_at_2020_01_13_08_50_04
Caption: The mirDIP database identified the target genes of miR-28-5p  Click here for additional data file
Genes (709): DHX40, ATXN7L1, LDOC1, NPY2R, TTC39A, BEGAIN, PPP1R3A, DPYD, SRPRB, TNS3, OTUD4, CBL, SFXN2, APEX2, DCHS1, SCAF4, SYT11, PITX2, CDKN2B, CBFB, GDF11, DCLK1, HYCC1, PAFAH2, RAB15, NUDT11, CRTC3, GIT2, NT5E, EGLN3, CDCA7L, PTPN21, CASZ1, N4BP2L1, MAFF, PPP1R14D, EDEM1, MDGA1, AHNAK, CALCOCO2, RAB30, ANKRD52, GLG1, SLC25A12, ATP6V1A, MEOX2, HNRNPK, BAG1, NFAT5, CCL19, PDE1B, NR4A3, FRS2, GRIN3A, NAP1L1, TEF, HDGF, SH3BGRL, HIF1AN, FXYD7, VEZT, TBL1XR1, KDM5C, TRIM27, ERP44, ENSA, EPB41, WIPF2, RHO, PCDH19, LUZP1, PIP4K2C, MOSMO, FAM228A, ARPP19, DNAJB14, CTNNBIP1, SEMA4F, GOSR1, XAF1, ASPA, ITSN1, OLA1, PTGER3, SENP1, NCBP3, MASP1, CPD, HOXD8, CENPF, RFX5, MAT2A, MTF1, ARHGEF39, RBFOX2, STK24, ZDHHC18, AMOTL2, KCTD15, PITPNA, RAB2B, RAB23, PPP1R16B, CSNK1G1, PAQR4, MECP2, AFF4, SP1, SGCD, ZFHX3, VEZF1, LDLRAD2, TMEM127, MNMIP1, RNF220, SEMA4G, PYROXD1, SEMA6D, SOBP, YIPF3, APOA5, SEMA4C, LRRC14, SACM1L, RBM14, CHP1, PSAP, ZNF740, MRM2, MIDEAS, STK35, CREB1, KPNB1, MSL2, NAV1, FAM217B, IRF2BPL, FNDC7, PAFAH1B2, UBE2N, PTGS2, PSG2, NF1, DIXDC1, CNTN4, DCX, MAP3K3, TMPRSS11D, OTUB1, SF3A1, TPRG1L, FAM91A1, CRIM1, GALNT6, BBS10, SPRY3, PSMF1, SSH2, NUFIP2, QKI, SNX13, ZNF589, UBN1, NCAM1, SSRP1, NANOS1, RGS16, SRSF1, CDON, GRIA4, RBMXL2, FRA10AC1, RAP1B, MAGI1, NTM, SLC38A2, HMGCLL1, FRMD4B, ATCAY, CHL1, ANK2, SYTL4, ZNF436, FASLG, ABHD4, RAP1A, RUNDC1, CDC14A, VAMP2, EIF4A2, GNAI1, PGAM1, BTRC, PHC3, RAPGEFL1, TEX261, GSK3B, HEMK1, PTEN, GLRX, PCYT1B, PAK2, SWT1, PALM2AKAP2, SINHCAF, MAZ, SELL, XK, FAM135B, SIRT1, CTDSPL, PLEKHA2, DSEL, GARRE1, CNTFR, GLYAT, RIMS3, CPEB4, ALG9, AMMECR1, STC1, DAP, TRPC4AP, PPIE, EEF1AKMT3, ZNF322, USP12, MLLT6, TRUB1, GNG12, PKNOX2, SH2B3, RGS4, TMEM260, NPAP1, CCDC71L, CHSY3, SMARCC1, MIGA1, RAB28, MSTO1, JPH1, SMAD3, AFF2, YPEL3, DYRK1A, CYTH2, STX16, NDST1, HIPK1, SLC31A1, SH3TC2, WNK3, FOXO1, CXCL5, PAPPA, BAZ1B, CACNA1G, DHX16, PDE3B, UNK, SRSF11, BSN, ALDH5A1, CDH18, MAPK6, EIF4A1, ARHGAP44, STAP1, PAPOLA, PPP6C, KMT2A, ANK1, HMGA2, RC3H1, NUP98, PRDM2, DNM3, ZC3H11A, FSHB, CCDC6, OTUD7B, HOXB9, HYOU1, LSMEM1, CEP162, TLN2, S1PR1, ADAM33, BRWD1, PHLPP2, JMJD6, MORF4L1, SCN4A, AMPH, HNRNPDL, GPR88, TMEM200B, HIF3A, ATP11A, MLEC, CDKN1A, RAB14, VASH1, TMEM184B, AAK1, KCNJ1, WNT5B, OSBPL3, MAPK1, SHANK2, ZNF10, RPS6KA1, SLC4A11, GON4L, RAB8B, SPAG1, ZKSCAN8, MAD2L1, SLC9A1, GRM1, RNF138, CD34, CFAP97, ATPAF1, JADE2, PCGF5, SNX27, ARAP3, GLCCI1, R3HDM4, SPTB, SMAP2, LYPD3, TRAM2, TMEM170A, HIF1A, IKBKB, ACHE, ADGRG2, PAG1, MTCP1, TRPS1, DRAM1, RNASEL, OLFM4, UBE3C, SBNO1, CKAP5, SZRD1, SH3GLB1, EPN2, NXF1, MAP1A, IER3IP1, TAGAP, CEP170B, ST7, AGPAT3, PRCC, OTOF, SESN1, PHF6, PTBP3, PSMA5, CD276, TFDP2, RELA, CXADR, ITGA5, NDRG2, DNAJA4, MTMR3, TGFBR2, ASB5, AP5M1, ZNF462, ELAVL1, PREPL, RBM33, THRB, FEM1C, SRSF5, NUAK1, DDTL, CPEB3, RLIG1, KCTD2, POLR2A, MYO5A, KRT82, SNUPN, ADCY2, CNEP1R1, BIVM, FOXN3, WDR26, SKAP2, AGTR2, NNAT, AMMECR1L, TMA16, VPS13A, ZNF512, FOXK2, SMURF2, DOCK4, BACE1, UBFD1, CPSF2, TMEM47, MAP1B, TNRC6B, TEAD3, YPEL2, ARK2N, REXO2, BCAM, NFE2L2, CASC3, ARL17A, EFNB3, RREB1, NRG1, COMMD9, AMER1, TEX14, CREB5, MANEAL, PIANP, B4GALT4, CBX5, CAPRIN1, ZFYVE26, ABCA5, NELL1, CD47, HELZ, ATRNL1, PTPRR, ENPEP, UBE2H, DDX4, LDB3, CD209, YES1, ADGRL1, MAX, PTPRF, MRPS35, SNCAIP, RNF150, DYNC1LI2, TANC1, IGF1R, SSC4D, TFRC, IL17RD, RPL28, TRPC3, HOXA1, SLC6A12, CTNND1, ITGB8, RNF38, TMUB1, ZSWIM5, FRAS1, ARIH1, CD28, RDX, ATP2B1, TNFSF12, CDC73, STK4, RETREG3, IGF2BP1, SLC6A1, AP2B1, ZFAT, RPRD1A, CASP2, LSM12, MORF4L2, SIK2, ABLIM3, TXNL1, TMEM167B, PFKM, FOXJ3, SHB, ZNF655, ATF2, TMEM109, ABHD2, EN2, SMIM19, PCDHA9, TRIM23, EHF, DCUN1D5, TERF2IP, HS2ST1, HNRNPC, DDX56, GNG2, USP9X, CANT1, LBH, POU6F2, MTMR2, NLGN2, RARG, LIFR, POM121, EPG5, TRNP1, PSME3IP1, URGCP, GDA, SNAP25, PDZD4, ATAD2B, ETF1, RUFY3, HMG20A, RTN3, PHF21A, ATRN, IGSF9B, SCARB2, SH2B1, GPR26, ETNK1, EFNA5, ITGA10, INSR, SEMA5A, METTL8, SMARCC2, WDFY1, CCDC198, RCE1, RGL1, SYN2, LURAP1L, LRRC59, KAT6A, RNASE2, IMPDH1, ABCC5, SEH1L, DCAF7, RSL24D1, FEV, SNTB2, SLC13A5, FGF23, SLC44A5, CDSN, SMAD4, VANGL1, SIRT2, TMCO6, EPHA5, PPARA, DKK3, RNASE3, UBA6, OAS2, TSPAN7, KDM3B, UBE2Z, OPHN1, GSK3A, TRIT1, HOXB3, SYBU, FOXO3, FAM107A, ZNF569, YWHAZ, CFAP263, FCHSD2, ATXN1, ABLIM1, TNS4, MEF2D, VOPP1, TRIM26, SARM1, GREM2, SMG7, MPL, HTRA2, MTSS1, PLPPR5, PVR, DCAF10, SIRT3, B4GALT3, RPGRIP1L, E2F6, CDC42SE1, SRSF6, N4BP1, SORT1, KIF3C, COA7, MIEN1, KCNH1, CNTNAP1, ASB8, EPHB1, FAIM2, LNPK, CASQ2, NDOR1, PTPN3, MCM9, VAT1L, CCND3, CHRNB2, IKZF4, SLC1A2, PLAG1, CHRM2, SLC37A4, FLOT2, WSB2, CAMK2D, IQSEC2, BTBD7, GAPVD1, SPARC, NT5C3A, CD44, IQGAP1, AS3MT, SMC1A, LDLRAD4, CDK19, TLK1, JMJD1C, USP9Y, ADGRF5, KALRN, RCVRN, NDE1, EPDR1, YWHAH, N4BP3, ZNF614, PROSER1, CTIF, UBE2R2, CD3G, CHTF8, BRD4, RBBP5, CCNL2, SH3PXD2B, EYA3, JAGN1, IL17RE, DORIP1, ZNF518A, FMNL3, OSBPL10, SLC31A2, SDC1, GPM6A, SLF1, NTRK2, SLC35C1, KLHL18, AMIGO1, WHR1, BHLHE40, PDK4, SLC13A3, PKN2, HHAT, PBK, TIMELESS, CAPN6, SLC39A14, SV2B, TRIM14, OLFML3, MON2, NREP, LMCD1, HADHB, AGO1, ARHGAP5, DNMBP, RBM23, CKAP2, COL17A1, NRAS, PPIF, OTULIN, PEAK1, PTP4A1, AP1G1, CIT, SKA1, PSME3
